Source: Rummagene, which extracts columns of genes from supplementary tables. Genes are given as human symbols even where the study used another organism, and not in the table's order.

Genes (11): GCK, FTO, GLO1, ADIPOQ, CDKAL1, HHEX, VEGFA, MTNR1B, TCF7L2, GCKR, SLC30A8
Column: ijms-25-02039.nxml-Table_1-Genes

Paper: PMC10888615
